Paper: PMC11675713
Source: Rummagene, which extracts columns of genes from supplementary tables. Genes are given as human symbols even where the study used another organism, and not in the table's order.

Column: genes-15-01568.nxml-Table_1-Gene_Name
Genes (12): ANGPT1, BCL6, CTNNB1, CXCL12, H2AZ1, MME, NUDT1, PKM, PTBP1, RPS6KA2, STAT5A, TTPAL
